Gene lists read by software from the paper's tables and supplementary files (Rummagene). Names were converted to human gene symbols, whatever the organism studied; row order is not kept.

Genes (275): ACSBG1 ACTG2 ADAM12 ADAM19 ADAMTS1 ADAMTS18 ADAMTS3 ADGRE5 ADH4 ADRA1D ADRA2B AKAP12 ALK ALKAL1 ANKRD1 ANO1 AP1M2 APCDD1L ARC AREG ARSI ASB17 ASTL AVIL B4GALNT3 BCAT1 BDKRB1 BDNF BSX C2CD4A C5orf46 CA12 CA6 CARMIL1 CBLC CBLN4 CCL11 CD1A CD1B CDH4 CEACAM16 CEMIP CFHR5 CHRNA1 CHRNA9 CHRNB4 CHST7 CHST8 CHSY3 CITED1 CLRN1 CNIH3 CNMD CNN1 COL10A1 COL19A1 COL1A2 COL22A1 COL6A1 COL8A1 COMP CPNE4 CRACDL CREB3L1 CRIM1 CSN1S1 DAZL DBX2 DCAF12L1 DCD DLC1 DMRTA2 DPF3 DPP4 DPT DRD3 DSC3 ELOVL2 ENTHD1 ENTPD2 EPHA2 EPYC EREG ESR2 FABP7 FAM184B FAM20C FBLIM1 FBXO39 FCAMR FGF5 FGFR3 FGFRL1 FJX1 FOSL1 FOXA3 FOXB2 FREM2 FST GADL1 GAGE12H GALNT4 GCSAML GDF15 GIP GJB3 GPR39 GTSF1L HABP2 HAS1 HES2 HGD HOXB5 HS3ST3A1 HS3ST3B1 HS6ST2 IFNE IFNG IGF2BP2 IL11 IL1RAP IL31RA INSYN2A ITGA3 ITGAD ITK ITPR3 ITPRID1 JPH1 KCNF1 KCNIP1 KCNN4 KLRC1 KRT18 KRT32 KRT6A KRT7 KRT79 KRT8 KRT80 KRTAP4-9 LAMB3 LAMC2 LDLR LGALS14 LGALS7 LIF LIMS4 LOXL1 LPL LRATD1 LRRC8E LZTS1 MAB21L2 MEDAG MEOX2 MMP12 MMP13 MOCOS MRC2 MRGPRX3 MUCL1 MYEOV NCAN NCMAP NEDD9 NEK6 NES NKX1-2 NKX2-5 NPNT NPS NTSR1 OR4C6 OR7C2 OR9A4 OTOR PAEP PALM2AKAP2 PCDH8 PCDHGA11 PCDHGA6 PCDHGA9 PCOLCE PCSK5 PDGFD PDLIM4 PITX1 PKP3 PLA2G5 PLA2R1 PLEKHN1 PM20D1 PMEPA1 PNPLA3 POSTN PPP1R2C PRAMEF1 PRM1 PRND PRSS22 PSG11 PTGS1 PTX3 RAET1L RBM20 RGS6 RHOJ RIN1 RNF128 RNFT2 RTL3 RUNX1 RXFP4 RYR3 SALL4 SCG2 SCGB3A2 SCN4A SDC1 SEC14L4 SEC14L6 SEMA3A SEPTIN14 SERPINA7 SERPINB5 SERPIND1 SERPINE1 SHROOM2 SIX6 SLC10A2 SLC20A1 SLC24A5 SLC4A4 SLC6A11 SLC6A18 SMAGP SNED1 SP6 SP8 SPATA31A7 SPOCD1 SPRED3 SPRY1 SPRY4 SRRM4 ST8SIA5 SYCP1 SYNJ2 SYTL5 TACC3 TACSTD2 TAS2R60 TCF21 TENM2 TERT TEX11 TFAP2C TMEM171 TMEM244 TMPRSS2 TMT1B TNFRSF18 TNN TPH1 TRPM3 TSLP UCN2 VAV3 VEGFC VSTM2A WNT10A WNT2 ZDHHC23 ZMAT4
Column: 41467_2024_46343_MOESM5_ESM.xlsx-Sheet1-Table_S1_List_of_upregulated_DE_genes_between_CD155high_CD73high_and_CD155low_CD73low_GBM_patients

Genes (274): ACSBG1 ACTG2 ADAM12 ADAM19 ADAMTS1 ADAMTS18 ADAMTS3 ADGRE5 ADH4 ADRA1D ADRA2B AKAP12 ALK ALKAL1 ANKRD1 ANO1 AP1M2 APCDD1L ARC AREG ARSI ASB17 ASTL AVIL B4GALNT3 BCAT1 BDKRB1 BDNF BSX C2CD4A C5orf46 CA12 CA6 CARMIL1 CBLC CBLN4 CCL11 CD1A CD1B CDH4 CEACAM16 CEMIP CFHR5 CHRNA1 CHRNA9 CHRNB4 CHST7 CHST8 CHSY3 CITED1 CLRN1 CNIH3 CNMD CNN1 COL10A1 COL19A1 COL1A2 COL22A1 COL6A1 COL8A1 COMP CPNE4 CRACDL CREB3L1 CRIM1 CSN1S1 DAZL DBX2 DCAF12L1 DCD DLC1 DMRTA2 DPF3 DPP4 DPT DRD3 DSC3 ELOVL2 ENTHD1 ENTPD2 EPHA2 EPYC EREG ESR2 FABP7 FAM184B FAM20C FBLIM1 FBXO39 FCAMR FGF5 FGFR3 FGFRL1 FJX1 FOSL1 FOXA3 FOXB2 FREM2 FST GADL1 GAGE12H GALNT4 GCSAML GDF15 GIP GJB3 GPR39 GTSF1L HABP2 HAS1 HES2 HGD HOXB5 HS3ST3A1 HS3ST3B1 HS6ST2 IFNE IFNG IGF2BP2 IL11 IL1RAP IL31RA INSYN2A ITGA3 ITGAD ITK ITPR3 ITPRID1 JPH1 KCNF1 KCNIP1 KCNN4 KLRC1 KRT18 KRT32 KRT6A KRT7 KRT79 KRT8 KRT80 KRTAP4-9 LAMB3 LAMC2 LDLR LGALS14 LGALS7 LIF LIMS4 LOXL1 LPL LRATD1 LRRC8E LZTS1 MAB21L2 MEDAG MEOX2 MMP12 MMP13 MOCOS MRC2 MRGPRX3 MUCL1 MYEOV NCAN NCMAP NEDD9 NEK6 NES NKX1-2 NKX2-5 NPNT NPS NTSR1 OR4C6 OR7C2 OR9A4 OTOR PAEP PALM2AKAP2 PCDH8 PCDHGA11 PCDHGA6 PCDHGA9 PCOLCE PCSK5 PDGFD PDLIM4 PITX1 PKP3 PLA2G5 PLA2R1 PLEKHN1 PM20D1 PMEPA1 PNPLA3 POSTN PPP1R2C PRAMEF1 PRM1 PRND PRSS22 PSG11 PTGS1 PTX3 RAET1L RBM20 RGS6 RHOJ RIN1 RNF128 RNFT2 RTL3 RUNX1 RXFP4 RYR3 SALL4 SCG2 SCGB3A2 SCN4A SDC1 SEC14L4 SEC14L6 SEMA3A SERPINA7 SERPINB5 SERPIND1 SERPINE1 SHROOM2 SIX6 SLC10A2 SLC20A1 SLC24A5 SLC4A4 SLC6A11 SLC6A18 SMAGP SNED1 SP6 SP8 SPATA31A7 SPOCD1 SPRED3 SPRY1 SPRY4 SRRM4 ST8SIA5 SYCP1 SYNJ2 SYTL5 TACC3 TACSTD2 TAS2R60 TCF21 TENM2 TERT TEX11 TFAP2C TMEM171 TMEM244 TMPRSS2 TMT1B TNFRSF18 TNN TPH1 TRPM3 TSLP UCN2 VAV3 VEGFC VSTM2A WNT10A WNT2 ZDHHC23 ZMAT4
Column: 41467_2024_46343_MOESM5_ESM.xlsx-Sheet1-Unnamed_5

Genes (1011): ABCB11 ABCC12 ABI3BP ACCSL ACKR1 ACRV1 ACSM5 ACVR1C ADCY2 ADGB ADGRD2 ADGRF4 ADGRG2 ADH1B ADH1C ADIG ADIPOQ ADRA2C AFF2 AGAP2 AGR3 AIPL1 AJAP1 AK5 AKAIN1 AKAP19 AKR1C1 AKR1C2 AKR1C3 AKR1C4 ALDH1A3 ALDOC ALKAL2 ALOX15 ALX3 AMBN AMBP AMELX AMELY ANGPT4 ANGPTL5 ANKRD18A ANKRD2 ANKRD30BL ANKRD66 ANO3 ANXA13 ANXA8L1 APOA4 APOB AQP12A ARHGAP28 ARMC12 ARMC3 ASB11 ASB15 ASPA ASXL3 ATOH1 ATP1B4 ATP4B ATP6V0A4 ATP6V1G3 ATP8A2 ATRNL1 AVPR2 B4GALNT2 BARHL2 BEND4 BEST4 BFSP2 BHLHA9 BHLHE22 BMP3 BPIFA1 BPIFC BRS3 BSND BTN1A1 BTNL3 C10orf105 C10orf62 C11orf52 C11orf86 C11orf87 C11orf97 C12orf42 C14orf180 C16orf89 C1QL1 C1QTNF8 C1orf141 C1orf87 C3orf22 C3orf85 C4BPA C4orf50 C6 C7orf57 CA10 CA3 CA4 CA8 CABP1 CACNA1G CACNA1S CACNA2D3 CALN1 CALR3 CALY CAMP CAPN11 CAPN13 CAPN3 CAPN6 CAPN9 CAPS CAPSL CAPZA3 CARNS1 CARTPT CATIP CATSPERD CATSPERT CBLN1 CBLN2 CCDC172 CCDC177 CCDC187 CCDC196 CCDC198 CCDC33 CCDC83 CCDC85A CCK CCL14 CCL16 CCL18 CCL19 CCL21 CCL23 CCL28 CCL3 CCL3L3 CCL4 CD300LG CD5L CDH16 CDH18 CDH23 CDH7 CDH8 CDH9 CDHR4 CDK4 CDNF CEACAM3 CEACAM7 CEACAM8 CELF4 CEP126 CES5A CFAP100 CFAP107 CFAP141 CFAP144 CFAP157 CFAP161 CFAP276 CFAP43 CFAP47 CFAP57 CFAP58 CFAP65 CFAP73 CFAP74 CFAP90 CFAP99 CFC1 CFC1B CHRM1 CHRM2 CHST9 CIBAR2 CIMAP3 CIMIP2B CKMT1A CLC CLCA4 CLDN11 CLEC4F CLGN CLXN CMTM5 CNDP1 CNGB1 CNNM1 CNPY1 CNTN1 CNTN3 CNTNAP4 COL26A1 COL4A3 COLQ CPA1 CPAMD8 CPB1 CPLX4 CPM CPXCR1 CRABP1 CRISP3 CRLF1 CROCC2 CRTAC1 CRYAA CRYAB CRYBA4 CRYGB CRYGC CRYM CSMD3 CSRP3 CST9 CSTL1 CT45A1 CTAG2 CTAGE1 CTNNA3 CUX2 CWH43 CXCL5 CYP17A1 CYP27B1 CYP3A5 CYP4F12 DAAM2 DACH2 DACT2 DAO DAPL1 DAW1 DAZ1 DAZ2 DAZ4 DCAF12L2 DCST2 DCT DDN DEFA3 DEFA4 DEFB1 DEFB110 DEFB119 DEFB124 DHRS7C DLEC1 DLK1 DLL1 DLX5 DLX6 DMRT3 DMRTB1 DNAAF1 DNAAF6 DNAAF8 DNAH2 DNAH8 DNAI1 DNAI2 DNAI7 DNAJB13 DOC2B DOK6 DPP10 DRC11 DRC12 DRC5 DRD1 DRD5 DUSP13B DUSP26 DUSP9 DYDC1 DYDC2 DYNC1I1 DYNLRB2 DYNLT5 EBF3 ECEL1 EDAR EFHD1 ELF5 ELFN2 ENHO ENPP2 EPHA10 EPHA7 EPHB1 ERBB3 ERMN ESRP1 ETNPPL EVPL EVX1 F13B F5 F7 FA2H FAAH FABP1 FABP6 FAM131C FAM133A FAM163B FAM178B FAM180A FAM216B FAM221B FAM47C FAM89A FBXL2 FBXO15 FBXO2 FBXO40 FBXW10 FCN2 FCRL5 FERD3L FEV FFAR1 FGF13 FGF17 FGF3 FGF9 FGG FIGLA FMR1NB FNDC1 FOXA2 FOXD3 FOXE1 FOXJ1 FOXP2 FREM3 FRZB FSHB FSTL5 FUT9 GABRA3 GABRA4 GABRA5 GABRG1 GABRG3 GABRR3 GAL3ST1 GALNT13 GALNT8 GATA5 GBP7 GCG GDF10 GDF3 GDF7 GFRA1 GHRH GIPR GJA8 GJC2 GLCCI1 GLP1R GLT1D1 GLYATL1 GLYATL2 GMNC GNAT1 GNG3 GNGT1 GPC3 GPD1 GPHA2 GPIHBP1 GPR17 GPR179 GPR6 GPR62 GPR63 GPR83 GPR88 GRB7 GREB1L GREM1 GRHL1 GRIP1 GSDMA GSDMC GSTA3 GYPB H1-4 H1-5 H1-8 H2AC4 H2BC3 H3C11 H3C12 H4C3 H4C4 HAND2 HAPLN2 HDGFL1 HEPHL1 HES6 HIF3A HMCN2 HMGCLL1 HMX1 HOATZ HOXA10 HOXA11 HOXA13 HOXA9 HOXC12 HOXD1 HOXD8 HPSE2 HRH3 HSFY2 HSPB3 HTR1E HTR3A HTR5A HYAL4 IFNA13 IFNA14 IFNA4 IFNA6 IFNB1 IFNW1 IGFN1 IGLL5 IL18RAP IL1RAPL1 IL22 IL26 IL40 IL5RA IL9 IP6K3 IQANK1 IQCF3 IRS4 IRX1 IRX2 IRX6 ISL1 ITIH1 IVL IYD IZUMO2 JAKMIP1 JAKMIP3 KANK4 KBTBD13 KCNA4 KCNA5 KCNB1 KCNG1 KCNG3 KCNH1 KCNH8 KCNIP3 KCNJ3 KCNJ9 KCNK1 KCNK12 KCNK17 KCNS3 KCNT2 KCTD4 KDF1 KERA KHDC3L KHDRBS2 KIAA0319 KIAA2012 KIF21B KIF25 KIF6 KISS1 KLHL1 KLHL32 KLK11 KLK2 KLK4 KLK5 KLK6 KLK7 KLK9 KLRC2 KLRC3 KLRK1 KNCN KPNA7 KREMEN2 KRT13 KRT14 KRT222 KRT31 KRT33A KRT33B KRT6B KRT6C KRT74 KRT82 KRT84 KRT85 KRT9 KRTAP17-1 KRTAP19-8 KRTAP20-2 KRTAP7-1 KSR2 L1CAM LBP LBX1 LCN10 LCN12 LCN15 LDB3 LGALS9C LGR5 LHFPL1 LHX8 LHX9 LIMS2 LIX1 LMAN1L LMOD2 LMX1A LORICRIN LPA LPAR3 LRIT1 LRIT2 LRRC10 LRRC14B LRRC18 LRRC26 LRRC31 LRRC63 LRRC71 LRRC74B LRRD1 LRTM2 LY6D LYPD2 LYPD8 MAG MAGEA1 MAGEA11 MAGEA3 MAGEA4 MAGEA6 MAGEA9 MAGEB3 MAGEB6 MAGEC2 MAL MAL2 MAP3K19 MAPK15 MARCHF11 MBP MCEMP1 MCF2 MCF2L2 MCHR2 MCOLN3 MDGA2 MEGF6 MEOX1 MET METTL21C MGAT4D MIPOL1 MISP MKX MLIP MMP3 MMP8 MNX1 MOBP MOG MORN5 MPLKIP MPZ MROH2B MS4A1 MS4A3 MS4A6E MSTN MSX2 MUC15 MUSK MYBPHL MYH15 MYH6 MYH8 MYL1 MYL7 MYLK3 MYMK MYO18B MYO7B MYOD1 MYOT MYOZ1 MYRF NAA11 NDN NDST3 NDST4 NEFL NEFM NETO1 NEUROD6 NEUROG2 NEUROG3 NFKBIA NHLH2 NKAIN1 NKAIN2 NKAIN4 NKX1-1 NKX2-1 NKX2-3 NKX2-8 NKX6-2 NLRP11 NMUR2 NNAT NOX3 NPAP1 NPPA NPSR1 NPY NSG2 NT5C1A NTF3 NTMT2 NTS NUP62CL NUPR2 NXNL2 NXPH2 NYAP2 OBP2B OCA2 OGN OLIG3 OMG OPTC OR10Q1 OR14I1 OR1E1 OR2B6 OR2J2 OR2L13 OR3A3 OR4K1 OR4K2 OR4N2 OR7A5 OR7C1 ORM1 ORM2 OSR1 OTOF OTOL1 OTOS PABPC1L2A PABPC1L2B PAGE4 PAIP2B PAK5 PATE2 PAX1 PAX4 PAX5 PAX9 PCDH11X PCDH11Y PCDH15 PCDHA1 PCP4 PCSK6 PDCL2 PDE10A PDE1A PDE2A PDIA2 PDX1 PDZRN4 PEBP4 PEX5L PFN2 PGA3 PGA5 PHACTR3 PHOX2B PHYHIP PHYHIPL PI16 PIK3C2G PKD2L2 PKLR PKP1 PKP2 PLAAT1 PLAC1 PLCB4 PLCL1 PLCXD2 PLCXD3 PLCZ1 PLIN4 PLIN5 PLP1 PLPPR3 PMEL PNCK PNLIPRP2 PNMT POLR2F POU6F2 PPBP PPDPFL PPP1R14A PPP1R16B PPP1R1B PPP1R42 PPP2R2C PRAC1 PRCD PRELP PRG3 PRLHR PROK1 PRR29 PRSS12 PRSS35 PRSS48 PRSS56 PRY PSG7 PSG8 PTGDS PTGER3 PTGFR PTH2R PYDC1 RAB25 RAB33A RANBP17 RARRES1 RASAL1 RASGEF1C RASL11B RBM11 RBP3 RD3 REG4 RELN REM1 REN REPS2 RERG RESP18 RFPL2 RIBC1 RIIAD1 RIMS2 RIPPLY3 RNF17 ROPN1L RPRM RS1 RSPH1 RSPH4A RSPO1 RSPO3 RTL4 RTP1 RTP5 RXFP2 RXRG S100A1 S100P SAA2 SAA4 SAMD7 SATL1 SCGB1D2 SCGB1D4 SCGB2A1 SCN10A SCUBE1 SCUBE3 SDR42E1 SDR9C7 SEC14L5 SELENBP1 SEMA3D SEPTIN12 SERPINA11 SERPINA12 SERPINB13 SERPINB2 SFTPA1 SFTPB SFTPC SGCD SH2D6 SH3GL2 SH3GL3 SHD SHISA2 SIAH3 SIGLEC8 SIM1 SIX2 SKOR2 SLC14A1 SLC15A5 SLC17A3 SLC1A6 SLC1A7 SLC22A3 SLC22A6 SLC25A21 SLC25A48 SLC27A2 SLC29A1 SLC30A8 SLC44A5 SLC45A3 SLC47A2 SLC51B SLC5A1 SLC5A11 SLCO5A1 SLFNL1 SLITRK1 SLITRK6 SMCP SMIM31 SMIM5 SMOC1 SMPX SMTNL2 SNCG SNTN SOSTDC1 SPAG17 SPAG8 SPATA19 SPATA4 SPATS1 SPEF1 SPEF2 SPEM2 SPHKAP SPIC SPINK5 SPMIP2 SPMIP6 SPMIP7 SPOCK3 SPP2 SPRR1A SPRR2D SPRR2E SPRR2G SPRR3 SRD5A2 SRL SSTR1 SSTR2 SSTR4 SSTR5 ST18 ST6GALNAC3 ST8SIA2 STK26 STMN4 STMND1 STOX1 STYK1 SULF1 SULT1A2 SULT4A1 SUSD5 SVOPL SYCE1 SYNPR SYT10 SYT13 SYT9 TAAR8 TACR1 TACR3 TAFA4 TAGLN3 TAS2R9 TBL1Y TBX20 TBX3 TDRD5 TDRD9 TECRL TEX101 TEX55 TF TFAP2D TFF3 TG TGM5 TH TKTL2 TLL1 TLX1 TMEM100 TMEM114 TMEM125 TMEM144 TMEM151A TMEM163 TMEM190 TMEM196 TMEM200A TMEM210 TMEM213 TMEM235 TMEM238L TMPRSS11F TMPRSS3 TMSB15A TNF TNFRSF13B TNFRSF17 TNNC1 TNP1 TOGARAM2 TOX3 TP53TG3D TP73 TPO TPPP TRDN TRIM29 TRIM63 TRIM67 TRPA1 TSHB TSHR TSPY2 TTC22 TTC6 TTR UBE2U UGT2B17 UGT2B4 UGT2B7 UGT8 UROC1 USH1C USP2 USP29 USP43 VAX1 VGLL1 VTCN1 VWA3A VWA5B1 VWCE WDR38 WDR87 WDR93 WFDC5 WFIKKN2 WSCD2 XG XKR3 YPEL4 ZAN ZBBX ZC3H12B ZCCHC12 ZMYND10 ZNF208 ZNF385B ZNF492 ZNF536 ZNF560 ZNF679 ZNF695 ZNF716 ZNF727 ZNF735 ZNF804A ZPBP
Column: 41467_2024_46343_MOESM6_ESM.xlsx-Sheet1-Table_S2_List_of_downregulated_DE_genes_CD155high_CD73high_and_CD155low_CD73low_GBM_patients

Genes (1008): ABCB11 ABCC12 ABI3BP ACCSL ACKR1 ACRV1 ACSM5 ACVR1C ADCY2 ADGB ADGRD2 ADGRF4 ADGRG2 ADH1B ADH1C ADIG ADIPOQ ADRA2C AFF2 AGAP2 AGR3 AIPL1 AJAP1 AK5 AKAIN1 AKAP19 AKR1C1 AKR1C2 AKR1C3 AKR1C4 ALDH1A3 ALDOC ALKAL2 ALOX15 ALX3 AMBN AMBP AMELX AMELY ANGPT4 ANGPTL5 ANKRD18A ANKRD2 ANKRD30BL ANKRD66 ANO3 ANXA13 ANXA8L1 APOA4 APOB AQP12A ARHGAP28 ARMC12 ARMC3 ASB11 ASB15 ASPA ASXL3 ATOH1 ATP1B4 ATP4B ATP6V0A4 ATP6V1G3 ATP8A2 ATRNL1 AVPR2 B4GALNT2 BAGE5 BARHL2 BEND4 BEST4 BFSP2 BHLHA9 BHLHE22 BMP3 BPIFA1 BPIFC BRS3 BSND BTN1A1 BTNL3 C10orf105 C10orf62 C11orf52 C11orf86 C11orf87 C11orf97 C12orf42 C14orf180 C16orf89 C1QL1 C1QTNF8 C1orf141 C1orf87 C3orf22 C4BPA C4orf50 C6 C7orf57 CA10 CA3 CA4 CA8 CABP1 CACNA1G CACNA1S CACNA2D3 CALN1 CALR3 CALY CAMP CAPN11 CAPN13 CAPN3 CAPN6 CAPN9 CAPS CAPSL CAPZA3 CARNS1 CARTPT CATIP CATSPERD CATSPERT CBLN1 CBLN2 CCDC172 CCDC177 CCDC187 CCDC196 CCDC198 CCDC33 CCDC83 CCDC85A CCK CCL14 CCL16 CCL18 CCL19 CCL21 CCL23 CCL28 CCL3 CCL3L3 CCL4 CD300LG CD5L CDH16 CDH18 CDH23 CDH7 CDH8 CDH9 CDHR4 CDK4 CDNF CEACAM3 CEACAM7 CEACAM8 CELF4 CEP126 CES5A CFAP100 CFAP107 CFAP141 CFAP144 CFAP157 CFAP161 CFAP276 CFAP43 CFAP47 CFAP57 CFAP58 CFAP65 CFAP73 CFAP74 CFAP90 CFAP99 CFC1 CFC1B CHRM1 CHRM2 CHST9 CIBAR2 CIMAP3 CIMIP2B CKMT1A CLC CLCA4 CLDN11 CLEC4F CLGN CLXN CMTM5 CNDP1 CNGB1 CNNM1 CNPY1 CNTN1 CNTN3 CNTNAP4 COL26A1 COL4A3 COLQ CPA1 CPAMD8 CPB1 CPLX4 CPM CPXCR1 CRABP1 CRISP3 CRLF1 CROCC2 CRTAC1 CRYAA CRYAB CRYBA4 CRYGB CRYGC CRYM CSMD3 CSRP3 CST9 CSTL1 CT45A1 CTAG2 CTAGE1 CTAGE4 CTNNA3 CUX2 CWH43 CXCL5 CYP17A1 CYP27B1 CYP3A5 CYP4F12 DAAM2 DACH2 DACT2 DAO DAPL1 DAW1 DAZ1 DAZ2 DAZ4 DCAF12L2 DCST2 DCT DDN DEFA3 DEFA4 DEFB1 DEFB110 DEFB119 DEFB124 DHRS7C DLEC1 DLK1 DLL1 DLX5 DLX6 DMRT3 DMRTB1 DNAAF1 DNAAF6 DNAAF8 DNAH2 DNAH8 DNAI1 DNAI2 DNAI7 DNAJB13 DOC2B DOK6 DPP10 DRC11 DRC12 DRC5 DRD1 DRD5 DUSP26 DUSP9 DYDC1 DYDC2 DYNC1I1 DYNLRB2 DYNLT5 EBF3 ECEL1 EDAR EFHD1 ELF5 ELFN2 ENHO ENPP2 EPHA10 EPHA7 EPHB1 ERBB3 ERMN ESRP1 ETNPPL EVPL EVX1 F13B F5 F7 FA2H FAAH FABP1 FABP6 FAM131C FAM133A FAM163B FAM178B FAM180A FAM216B FAM221B FAM47C FAM89A FBXL2 FBXO15 FBXO2 FBXO40 FBXW10 FCN2 FCRL5 FERD3L FEV FFAR1 FGF13 FGF17 FGF3 FGF9 FGG FIGLA FMR1NB FNDC1 FOXA2 FOXD3 FOXE1 FOXJ1 FOXP2 FREM3 FRZB FSHB FSTL5 FUT9 GABRA3 GABRA4 GABRA5 GABRG1 GABRG3 GABRR3 GAL3ST1 GALNT13 GALNT8 GATA5 GBP7 GCG GDF10 GDF3 GDF7 GFRA1 GHRH GIPR GJA8 GJC2 GLCCI1 GLP1R GLT1D1 GLYATL1 GLYATL2 GMNC GNAT1 GNG3 GNGT1 GPC3 GPD1 GPHA2 GPIHBP1 GPR17 GPR179 GPR6 GPR62 GPR63 GPR83 GPR88 GRB7 GREB1L GREM1 GRHL1 GRIP1 GSDMA GSDMC GSTA3 GYPB H1-4 H1-5 H1-8 H2AC4 H2BC3 H3C11 H3C12 H4C3 H4C4 HAND2 HAPLN2 HDGFL1 HEPHL1 HES6 HIF3A HMCN2 HMGCLL1 HMX1 HOATZ HOXA10 HOXA11 HOXA13 HOXA9 HOXC12 HOXD1 HOXD8 HPSE2 HRH3 HSFY2 HSPB3 HTR1E HTR3A HTR5A HYAL4 IFNA13 IFNA14 IFNA4 IFNA6 IFNB1 IFNW1 IGFN1 IGLL5 IL18RAP IL1RAPL1 IL22 IL26 IL40 IL5RA IL9 IP6K3 IQANK1 IQCF3 IRS4 IRX1 IRX2 IRX6 ISL1 ITIH1 IVL IYD IZUMO2 JAKMIP1 JAKMIP3 KANK4 KBTBD13 KCNA4 KCNA5 KCNB1 KCNG1 KCNG3 KCNH1 KCNH8 KCNIP3 KCNJ3 KCNJ9 KCNK1 KCNK12 KCNK17 KCNS3 KCNT2 KCTD4 KDF1 KERA KHDC3L KHDRBS2 KIAA0319 KIAA2012 KIF21B KIF25 KIF6 KISS1 KLHL1 KLHL32 KLK11 KLK2 KLK4 KLK5 KLK6 KLK7 KLK9 KLRC2 KLRC3 KLRK1 KNCN KPNA7 KREMEN2 KRT13 KRT14 KRT222 KRT31 KRT33A KRT33B KRT6B KRT6C KRT74 KRT82 KRT84 KRT85 KRT9 KRTAP17-1 KRTAP19-8 KRTAP20-2 KRTAP7-1 KSR2 L1CAM LBP LBX1 LCN10 LCN12 LCN15 LDB3 LGALS9C LGR5 LHFPL1 LHX8 LHX9 LIMS2 LIX1 LMAN1L LMOD2 LMX1A LPA LPAR3 LRIT1 LRIT2 LRRC10 LRRC14B LRRC18 LRRC26 LRRC31 LRRC63 LRRC71 LRRC74B LRRD1 LRTM2 LY6D LYPD2 LYPD8 MAG MAGEA1 MAGEA11 MAGEA3 MAGEA4 MAGEA6 MAGEA9 MAGEB3 MAGEB6 MAGEC2 MAL MAL2 MAP3K19 MAPK15 MBP MCEMP1 MCF2 MCF2L2 MCHR2 MCOLN3 MDGA2 MEGF6 MEOX1 MET METTL21C MGAT4D MIPOL1 MISP MKX MLIP MMP3 MMP8 MNX1 MOBP MOG MORN5 MPLKIP MPZ MROH2B MS4A1 MS4A3 MS4A6E MSTN MSX2 MUC15 MUSK MYBPHL MYH15 MYH6 MYH8 MYL1 MYL7 MYLK3 MYMK MYO18B MYO7B MYOD1 MYOT MYOZ1 MYRF NAA11 NDN NDST3 NDST4 NEFL NEFM NETO1 NEUROD6 NEUROG2 NEUROG3 NFKBIA NHLH2 NKAIN1 NKAIN2 NKAIN4 NKX1-1 NKX2-1 NKX2-3 NKX2-8 NKX6-2 NLRP11 NMUR2 NNAT NOX3 NPAP1 NPPA NPSR1 NPY NSG2 NT5C1A NTF3 NTMT2 NTS NUP62CL NUPR2 NXNL2 NXPH2 NYAP2 OBP2B OCA2 OGN OLIG3 OMG OPTC OR10Q1 OR14I1 OR1E1 OR2B6 OR2J2 OR2L13 OR3A3 OR4K1 OR4K2 OR4N2 OR7A5 OR7C1 ORM1 ORM2 OSR1 OTOF OTOL1 OTOS PABPC1L2A PABPC1L2B PAGE4 PAIP2B PAK5 PATE2 PAX1 PAX4 PAX5 PAX9 PCDH11X PCDH11Y PCDH15 PCDHA1 PCP4 PCSK6 PDCL2 PDE10A PDE1A PDE2A PDIA2 PDX1 PDZRN4 PEBP4 PEX5L PFN2 PGA3 PGA5 PHACTR3 PHOX2B PHYHIP PHYHIPL PI16 PIK3C2G PKD2L2 PKLR PKP1 PKP2 PLAAT1 PLAC1 PLCB4 PLCL1 PLCXD2 PLCXD3 PLCZ1 PLIN4 PLIN5 PLP1 PLPPR3 PMEL PNCK PNLIPRP2 PNMT POLR2F POU6F2 PPBP PPDPFL PPP1R14A PPP1R16B PPP1R1B PPP1R42 PPP2R2C PRAC1 PRCD PRELP PRG3 PRLHR PROK1 PRR29 PRSS12 PRSS35 PRSS48 PRSS56 PRY PSG7 PSG8 PTGDS PTGER3 PTGFR PTH2R PYDC1 RAB25 RAB33A RANBP17 RARRES1 RASAL1 RASGEF1C RASL11B RBM11 RBP3 RD3 REG4 RELN REM1 REN REPS2 RERG RESP18 RFPL2 RIBC1 RIIAD1 RIMS2 RIPPLY3 RNF17 ROPN1L RPRM RS1 RSPH1 RSPH4A RSPO1 RSPO3 RTL4 RTP1 RTP5 RXFP2 RXRG S100A1 S100P SAA2 SAA4 SAMD7 SATL1 SCGB1D2 SCGB1D4 SCGB2A1 SCN10A SCUBE1 SCUBE3 SDR42E1 SDR9C7 SEC14L5 SELENBP1 SEMA3D SERPINA11 SERPINA12 SERPINB13 SERPINB2 SFTPA1 SFTPB SFTPC SGCD SH2D6 SH3GL2 SH3GL3 SHD SHISA2 SIAH3 SIGLEC8 SIM1 SIX2 SKOR2 SLC14A1 SLC15A5 SLC17A3 SLC1A6 SLC1A7 SLC22A3 SLC22A6 SLC25A21 SLC25A48 SLC27A2 SLC29A1 SLC30A8 SLC44A5 SLC45A3 SLC47A2 SLC51B SLC5A1 SLC5A11 SLCO5A1 SLFNL1 SLITRK1 SLITRK6 SMCP SMIM31 SMIM5 SMOC1 SMPX SMTNL2 SNCG SNTN SOSTDC1 SPAG17 SPAG8 SPATA19 SPATA4 SPATS1 SPEF1 SPEF2 SPEM2 SPHKAP SPIC SPINK5 SPMIP2 SPMIP6 SPMIP7 SPOCK3 SPP2 SPRR1A SPRR2D SPRR2E SPRR2G SPRR3 SRD5A2 SRL SSTR1 SSTR2 SSTR4 SSTR5 ST18 ST6GALNAC3 ST8SIA2 STK26 STMN4 STMND1 STOX1 STYK1 SULF1 SULT1A2 SULT4A1 SUSD5 SVOPL SYCE1 SYNPR SYT10 SYT13 SYT9 TAAR8 TACR1 TACR3 TAFA4 TAGLN3 TAS2R9 TBL1Y TBX20 TBX3 TDRD5 TDRD9 TECRL TEX101 TEX55 TF TFAP2D TFF3 TG TGM5 TH TKTL2 TLL1 TLX1 TMEM100 TMEM114 TMEM125 TMEM144 TMEM151A TMEM163 TMEM190 TMEM196 TMEM200A TMEM210 TMEM213 TMEM235 TMEM238L TMPRSS11F TMPRSS3 TMSB15A TNF TNFRSF13B TNFRSF17 TNNC1 TNP1 TOGARAM2 TOX3 TP53TG3D TP73 TPO TPPP TRDN TRIM29 TRIM63 TRIM67 TRPA1 TSHB TSHR TSPY2 TTC22 TTC6 TTR UBE2U UGT2B17 UGT2B4 UGT2B7 UGT8 UROC1 USH1C USP2 USP29 USP43 VAX1 VGLL1 VTCN1 VWA3A VWA5B1 VWCE WDR38 WDR87 WDR93 WFDC5 WFIKKN2 WSCD2 XG XKR3 YPEL4 ZAN ZBBX ZC3H12B ZCCHC12 ZMYND10 ZNF208 ZNF385B ZNF492 ZNF536 ZNF560 ZNF679 ZNF695 ZNF716 ZNF727 ZNF735 ZNF804A ZPBP
Column: 41467_2024_46343_MOESM6_ESM.xlsx-Sheet1-Unnamed_5

Paper: PMC10907695
